Source: Rummagene, which extracts columns of genes from supplementary tables. Genes are given as human symbols even where the study used another organism, and not in the table's order.

Genes (7): ASAH1, CFI, C4B, NDUFB6, TH, TFF2, STK36
Column: mmc1.xls-Sheet1-Abbreviation
Caption: Table S1

Paper: PMC5054071
